Source: Rummagene, which extracts columns of genes from supplementary tables. Genes are given as human symbols even where the study used another organism, and not in the table's order.

Genes (1493): A1BG ABCA13 ABCA8 ABCC5 ABCG1 ABHD12 ABHD8 ABR ABRAXAS2 ABTB2 ACADL ACAP2 ACAT1 ACAT2 ACO1 ACOX2 ACP5 ACSL3 ACTA2 ACTN4 ACTR2 ACTR3 ACVR1C ADAD2 ADAMTS17 ADARB2 ADCK1 ADCY9 ADCYAP1R1 ADHFE1 ADM2 ADORA1 ADRA1A ADRA1D ADRA2B ADRA2C AFF1 AFG2A AFMID AGA AGBL3 AGER AGFG1 AGPAT5 AGPS AHCYL1 AHR AIF1L AJAP1 AKAP9 ALB ALDH1L1 ALDH6A1 ALG2 ALKAL2 ALKBH3 ALKBH5 ALKBH7 ALOX5 ALPG ALPL ALS2 AMBP AMBRA1 AMHR2 ANAPC13 ANAPC5 ANGEL1 ANGPT4 ANGPTL1 ANKFN1 ANKH ANKRD10 ANKRD11 ANKRD17 ANKRD46 ANKRD53 ANKRD54 ANXA5 AOX1 AP2B1 AP3M2 APC2 APLP1 APOBEC2 APOLD1 AQP8 ARAP3 ARFIP2 ARHGAP11A ARHGAP21 ARHGAP42 ARHGDIB ARHGEF15 ARHGEF3 ARID1B ARID3A ARL6IP4 ARMC5 ARMCX3 ARPC3 ARPC5 ARPC5L ARRDC2 ART3 ARTN ARVCF ATCAY ATF4 ATG16L1 ATIC ATOH8 ATP10A ATP11B ATP13A2 ATP1A2 ATP2A2 ATP5F1A ATP5MC2 ATP5PF ATPAF1 ATRN AURKA B3GALT1 B3GNT3 B4GALT4 B9D1 BAHD1 BAIAP3 BARD1 BATF BAZ1A BCAT2 BCKDHB BCL11A BCL2 BEGAIN BEX4 BHLHA15 BICD1 BIK BIRC3 BLM BLTP3A BLZF1 BMP4 BPHL BRCA2 BRF1 BRIP1 BRSK2 BST1 BST2 BTBD1 BTBD10 BTD BTG1 BTN2A2 BUB1B BUB3 BZW2 C14orf119 C15orf61 C16orf86 C1QL1 C1orf122 C22orf39 C2orf69 C5 C6orf120 C6orf89 C9orf40 CA11 CA4 CAB39 CABP1 CACHD1 CACNA1I CACNB2 CACNB4 CAMK2B CAMK2G CAMK2N1 CAMKK1 CAPG CAPRIN1 CARD11 CASKIN1 CASKIN2 CAVIN2 CBFB CBX6 CC2D1A CCDC110 CCDC116 CCDC141 CCDC146 CCDC149 CCKBR CCL20 CCN6 CCNA2 CCNC CCND2 CD2AP CD300LF CD300LG CD36 CD58 CDAN1 CDC123 CDC23 CDC25B CDC25C CDC42BPB CDC42EP4 CDC7 CDC73 CDCA2 CDKL2 CDKN3 CDO1 CDYL2 CEACAM1 CECR2 CEL CEND1 CENPE CENPI CENPK CENPN CEP135 CEP55 CEP68 CEP70 CERK CHAD CHCHD5 CHID1 CHKA CHM CHML CHMP2A CHMP5 CHRD CIAPIN1 CIRBP CISH CKAP2 CLDN4 CLDN5 CLEC4A CLTB CLTRN CMTM6 CNFN CNIH2 CNIH4 CNKSR2 CNOT6 CNTD1 CNTFR COCH COG4 COG5 COL4A3 COMMD10 COMTD1 COPS3 COQ10A COQ10B CORIN COXFA4L3 CPA2 CPEB4 CPSF3 CRAT CRBN CRIP1 CRLF3 CROCC CRTC1 CRY2 CRYBB3 CSF2RA CST1 CST2 CSTF2 CTH CTNNA1 CTNNBL1 CTRC CTRL CTSA CTSC CTSF CTTN CTTNBP2 CUTA CXCL10 CXCL12 CXCL5 CXCR4 CXXC1 CXorf38 CYB561D1 CYB5B CYB5D2 CYP2E1 CYP39A1 CYTH1 CYYR1 DAPL1 DAPP1 DBF4 DCTN4 DCTN5 DCXR DDAH2 DDX60 DDX60L DEPDC1B DERL2 DEXI DGKZ DGUOK DHRS12 DHX35 DHX8 DIP2B DIPK1B DIRAS3 DIS3 DIS3L DKK3 DLG1 DLG2 DLL1 DMAP1 DNAH9 DNAJC3 DNAJC4 DNASE1 DNASE1L1 DNASE1L2 DNMT1 DNTTIP1 DOCK5 DOK6 DPH5 DPP10 DPP3 DPP7 DPT DPY19L1 DR1 DSCAM DSCAML1 DTL DTNA DTWD1 DTX3L DTX4 DUS1L DUS4L DUSP11 DUSP15 DUSP22 DYM DYNLL1 DYNLT1 DYNLT3 DZIP1 E2F3 EBAG9 EBF4 ECE2 ECHDC3 ECPAS ECSIT ECT2 EDA EDAR EDF1 EDNRB EFNA4 EFNB2 EGF EGFL7 EHF EIF2A EIF2AK2 EIF2B4 EIF3F EIF3G EIF3J EIF3L EIF4B EIF4E2 EIF4E3 EIF4G3 EIF6 EIPR1 ELOA ELOVL2 EMCN EMG1 EMID1 ENC1 ENOX1 ENPP5 EPCIP EPHA4 EPHX1 EPM2A EPO EPOR EPPK1 EPS8 EPS8L1 EPS8L2 EPSTI1 ERAP2 ERBB4 ERCC6L ERI1 ERN1 ERP27 ERP29 ESCO1 ESRRG ETFRF1 EWSR1 EXOC1 EXOC3L2 EXOC6B EXOSC6 EYA2 EZH2 F2R F7 FABP3 FADD FAHD2A FAM111B FAM114A2 FAM117A FAM120C FAM162B FAM174C FAM181B FAM184A FAM53C FAM91A1 FANCI FAS FAT1 FBLN5 FBXL17 FBXL3 FBXO9 FCHO2 FCN3 FDX1 FERMT1 FGF12 FGF17 FGL1 FICD FIGN FIGNL1 FKBP2 FLT3 FMN1 FMNL2 FNDC3A FOXF2 FOXL1 FOXN3 FOXP2 FREM1 FRS3 FRYL FTL FUNDC2 FUT1 FUZ FXYD7 FYB2 FZD4 FZD9 G3BP2 G6PC3 GABARAP GABRP GAD1 GALNT10 GALNT11 GALNT17 GALR2 GAMT GART GATA2 GATC GBP2 GBP5 GCAT GCGR GCLC GDPD5 GEN1 GFRA1 GGA2 GHR GINS1 GIPC1 GIT1 GJD2 GLIS3 GLP1R GLRB GLS2 GMNN GNE GNPTG GNRH1 GNS GPD2 GPHA2 GPHN GPM6A GPR137B GPR150 GPR155 GPR162 GPR20 GPR27 GPS2 GRAMD1C GRB10 GRB14 GRIK5 GRM4 GRN GRP GRPR GSK3A GSTA4 GSTZ1 GTF2H3 GTF3A GUCY1A2 GYG1 GYPC GZMM H2BC5 HAAO HARS2 HBB HCN1 HECW1 HELLS HERC6 HERPUD1 HEXD HGFAC HHIP HIF3A HK1 HMGB2 HMGN4 HOXB2 HOXB3 HOXB5 HOXB7 HOXB9 HOXC9 HPN HPSE HS3ST1 HS6ST1 HS6ST3 HSD11B1L HSD17B8 HSF4 HSPA4L HSPG2 HTRA3 HTRA4 HYCC2 HYI ID4 IFI27 IFI35 IFI44 IFI44L IFI6 IFIH1 IFIT1 IFNE IFRD1 IFT20 IFT54 IFT56 IGF2BP3 IGFBP7 IGSF5 IL12RB2 IL13RA1 IL1R2 IL1RN IL27 IL34 IL6ST IMMP2L IMPDH2 INA INF2 ING5 INSYN1 INTS15 INTS6 INTU IQGAP1 IRAG1 IRAG2 IRAK2 IRF9 IRS1 ISCA1 ITGA6 ITGAM ITGB2 ITGBL1 ITIH4 ITIH5 ITPR3 ITSN2 IVNS1ABP IWS1 JPT1 JRKL JUP KANK3 KCNA2 KCNAB1 KCNC3 KCNF1 KCNH1 KCNH3 KCNIP2 KCNJ16 KCNJ5 KCNK16 KCNK3 KCNN4 KCTD16 KCTD5 KDELR3 KERA KHDC4 KHDRBS1 KIAA1958 KIF11 KIF15 KIF1A KIF1C KIF26A KIF4A KIF6 KIRREL2 KL KLB KLF11 KLF13 KLF9 KLHDC10 KLHL13 KLHL15 KLHL3 KLHL6 KNTC1 KRABD3 KRAS KRT18 KSR1 LACTB LAMB4 LAMC3 LARP1 LARS1 LASP1 LCN12 LCN2 LCN6 LDLRAP1 LEO1 LGI3 LGI4 LIN7B LIPE LIPG LMBRD1 LMF2 LMNB1 LMO7 LPCAT1 LPP LRIG2 LRMDA LRP3 LRRC2 LRRC47 LRRC7 LRRN4 LSG1 LSS LY6E LYL1 LYRM2 LYVE1 MACC1 MAD2L1 MAN1A1 MAN1A2 MAN2A1 MAP1LC3A MAP2 MAP3K15 MAP6D1 MAPK14 MAPK4 MAPK6 MAPK8IP1 MAPK8IP2 MAPK9 MAPT MASP2 MASTL MAT1A MATN3 MATN4 MBD1 MBD3 MBIP MBP MCM10 MCM8 MCOLN3 MDK MED13L MED9 MEIS1 MELK MEPCE MESP1 METRN MIB2 MICAL2 MICALL2 MIF4GD MIOX MKNK1 MKNK2 MKRN2 MLKL MLLT1 MLLT3 MLXIP MMP17 MMRN1 MND1 MOCS1 MOCS2 MOSPD2 MPI MPP7 MPV17L MPZL3 MREG MRO MRPL2 MRPL45 MRPS2 MSI1 MSLN MST1 MT1E MT1F MT1M MTFMT MTNAP1 MTSS1 MUC20 MX1 MX2 MXD3 MYBBP1A MYCT1 MYEOV MYL6 MYL9 MYO15A MYO1E MYRIP N4BP1 N4BP2 NAGLU NALF2 NANOS1 NAP1L2 NAP1L5 NAPG NCOA1 NCOA3 NDC80 NDFIP1 NDP NDUFAF2 NDUFB1 NDUFS7 NECAP2 NEIL3 NENF NET1 NEXMIF NFE2L1 NFIC NGFR NIPSNAP2 NKX6-1 NLRC5 NMI NOSIP NOVA1 NOVA2 NPHS1 NPL NPM2 NPR1 NPR3 NRCAM NSDHL NSUN2 NTN1 NUCB2 NUDT14 NUDT7 NUDT9 NUF2 NUP205 NUP214 NUP37 NUP62CL NUSAP1 NXF1 NXPH3 OAS1 OAS2 OAS3 OCIAD2 OGDHL OGFOD2 OIP5 OLFM2 ORMDL2 OSBPL3 OSTF1 OTOF OTUD6B OTUD7A OXA1L OXER1 P2RX1 P4HB PABIR2 PABIR3 PABPC1 PACS2 PACSIN1 PACSIN2 PALB2 PALMD PAPOLA PAPPA2 PAPSS2 PARP14 PARP3 PARP9 PAX4 PBK PBX3 PBX4 PCBP2 PCDH1 PCDH17 PCDH9 PCDHB14 PCDHB5 PCGF3 PCGF6 PCLAF PCM1 PCMTD1 PCNA PCP2 PCP4L1 PCSK6 PCTP PCYT1B PDCD6IP PDE2A PDGFA PDGFD PEBP4 PELI1 PEX11G PEX5L PEX7 PGM2 PGM2L1 PGM3 PGRMC2 PHB2 PHF10 PHF7 PHGDH PHLDA2 PHYHD1 PIGL PIGP PIPOX PJA1 PKHD1 PKP3 PLA2G1B PLA2G7 PLD5 PLEK2 PLEKHA7 PLEKHB2 PLEKHH3 PLEKHM1 PLOD3 PLPBP PLVAP PLXNA3 PM20D1 PML PNLIPRP1 PNLIPRP2 PNPLA3 PNRC1 POLE2 POLR1D POLR1E POLR1F POMC POMT1 PON2 PON3 POU6F1 POU6F2 PPFIA1 PPIL2 PPM1D PPP1R1C PPP2R1B PPP2R2D PPP4C PPP6C PRDM6 PRDX4 PRIMA1 PRKAR2B PRKCI PROX1 PRPF40A PRPS2 PRSS36 PRTFDC1 PSAT1 PSMA1 PSMA3 PSMA4 PSMA5 PSMB3 PSMB8 PSMB9 PSMC4 PSMD1 PSMD4 PSMD7 PSMD8 PSMG3 PSPC1 PSRC1 PTGES3 PTH1R PTK6 PTPRO PURA PYGB PYROXD1 QPRT QTRT1 R3HCC1 RAB10 RAB11A RAB11FIP3 RAB22A RAB26 RAB39B RAB3GAP2 RAC1 RACGAP1 RAD21 RAD51AP1 RAD54B RAD54L RAE1 RAMP1 RAMP2 RAP1B RAPH1 RASA3 RASD1 RASIP1 RBBP8 RBM41 RBM5 RBPJL RCC2 REEP2 REEP4 REEP5 REG1B REG3G RELA RELB REV3L RFTN1 RGMA RGN RGS1 RGS10 RHBDD3 RHBDF1 RHBDL3 RHOC RHPN1 RIC3 RIGI RIMS4 RLIG1 RNASE1 RNASEH2C RNASEL RNF130 RNF148 RNF182 RNF19B RNF213 RNF25 RNF38 RNF39 RNPC3 RPAP2 RPL15 RPL22 RPL27A RPL3 RPL35A RPL36 RPL7 RPS9 RRM2 RSAD1 RSBN1 RTN4RL1 RTP4 RUNDC3A RWDD1 RWDD2A RXRA RYR2 S100A10 S100A13 S100A14 S100A6 SACK1D SACK1H SAE1 SAMD1 SANBR SASS6 SAT1 SATB1 SCAPER SCARF1 SCD5 SCGB3A1 SCML2 SCN2B SCN9A SCNN1A SCRT1 SDR39U1 SEC63 SECISBP2 SEL1L SELENOK SEM1 SEMA3G SEMA6C SEMA6D SERINC2 SERP1 SERPINA1 SERPINA5 SERPINB7 SERPINI1 SERPINI2 SETBP1 SETD6 SETMAR SEZ6 SFN SFT2D2 SFTA2 SFXN1 SFXN3 SGIP1 SGMS1 SGPL1 SGSM2 SH3BGR SH3BGRL3 SH3KBP1 SHISA2 SHISA5 SHPK SIGLEC11 SIM1 SIM2 SINHCAF SIRT2 SIRT3 SIX5 SKAP2 SLAMF8 SLC13A3 SLC15A4 SLC16A1 SLC16A11 SLC16A4 SLC16A5 SLC17A7 SLC1A2 SLC24A3 SLC25A18 SLC25A22 SLC25A24 SLC25A42 SLC25A6 SLC29A4 SLC2A11 SLC30A2 SLC30A7 SLC34A3 SLC35F1 SLC38A10 SLC38A3 SLC38A5 SLC39A11 SLC39A3 SLC41A1 SLC44A2 SLC45A2 SLC46A1 SLC4A11 SLC5A2 SLC66A2 SLC6A1 SLC6A14 SLC6A17 SLC6A6 SLC7A11 SLC7A2 SLC8A2 SLC9A6 SLFN13 SLIT3 SLITRK1 SMAP1 SMARCA4 SMC2 SMURF1 SND1 SNRK SNRPA SNRPG SNTG2 SNX22 SNX27 SNX7 SOCS1 SOCS2 SOCS7 SORBS2 SORBS3 SOX15 SP100 SP110 SPAG1 SPAST SPATA1 SPC25 SPCS1 SPEF1 SPINT2 SPRED1 SPRY4 SPRYD3 SPSB3 SPTB SPTBN4 SPTLC2 SQLE SQOR SRBD1 SRI SRP19 SRP72 SRPRB SRPX SSBP2 SSR1 SSTR3 ST6GALNAC4 STARD13 STARD4 STAT1 STK11 STK24 STK31 STK33 STK38L STK4 STOX1 STOX2 STRADB STS STX5 STXBP1 STYK1 SUMO1 SURF2 SUSD1 SV2B SYCN SYNE1 SYNGR1 SYNGR4 SYT5 SYT6 TACC3 TAF10 TAF1A TAF1C TAF3 TALDO1 TANC1 TANK TAP1 TAP2 TAPBP TARBP2 TAX1BP1 TBC1D15 TBC1D17 TBC1D24 TBC1D8 TBK1 TBL1XR1 TBX19 TCEAL2 TCIRG1 TDRD10 TDRD3 TDRKH TEC TERT TEX2 TF TFCP2L1 TFEC TFPI THAP7 THBS3 TIAM2 TIMM17A TLCD1 TLCD3B TLL1 TM2D2 TMC7 TMED2 TMED6 TMEM123 TMEM132C TMEM140 TMEM154 TMEM175 TMEM179 TMEM18 TMEM182 TMEM192 TMEM44 TMEM50A TMEM52 TMEM61 TMEM64 TMEM80 TMEM87B TMOD1 TMPRSS4 TNFRSF10A TNFRSF11B TNFRSF21 TNFSF10 TNFSF11 TNFSF13B TNIP2 TNNT3 TNR TNRC6A TOM1L2 TOR1B TP53INP1 TPCN1 TPM2 TPO TPRG1 TRABD TRARG1 TRHDE TRIAP1 TRIM22 TRIM45 TRIM50 TRIP11 TRIP4 TRMT61A TSC22D1 TSG101 TSPAN33 TSPO TSSC4 TTC17 TTC19 TTC28 TTC9C TTF2 TTK TTLL12 TTLL5 TTLL7 TTN TTYH1 TTYH3 TUBA1C TUBE1 TUFT1 TWF2 TXN TXNDC15 TXNL4A TXNRD1 TYMS UBA1 UBAP2L UBE2A UBE2B UBE2D1 UBE2D4 UBE2G2 UBE2J1 UBE2J2 UBE2K UBE2R2 UBE2T UBE4B UBL7 UBR5 UCK1 UCP3 UEVLD ULK1 UNC119B USF2 USHBP1 USO1 USP14 USP16 USP18 USP2 USP44 USP51 UTP6 UXT VAMP2 VAMP3 VAMP8 VAV3 VCPIP1 VEZT VGF VIPR2 VKORC1L1 VPS41 VXN WASF3 WDR1 WDR12 WDR13 WDR25 WDR37 WDR6 WFDC2 WNK2 WNT10B WNT6 WWOX XAF1 XPO6 XTBD1 XYLT1 YIPF1 YOD1 YPEL1 YWHAB ZBTB1 ZBTB40 ZC3H14 ZC3HAV1 ZC3HAV1L ZDBF2 ZDHHC20 ZDHHC8 ZER1 ZFP28 ZKSCAN2 ZMPSTE24 ZMYM1 ZMYND12 ZMYND8 ZNF10 ZNF205 ZNF211 ZNF213 ZNF22 ZNF224 ZNF225 ZNF230 ZNF236 ZNF253 ZNF267 ZNF274 ZNF275 ZNF300 ZNF302 ZNF358 ZNF415 ZNF429 ZNF446 ZNF483 ZNF503 ZNF524 ZNF580 ZNF593 ZNF688 ZNF76 ZNF827 ZNF835 ZNF839 ZNF862 ZNFX1 ZNRF1 ZSCAN18 ZSCAN2 ZWILCH ZWINT
Column: jciinsight-10-174264-s248.xlsx-Table_S5-Unnamed_8

Genes (2003): A2M AASS ABAT ABCA10 ABCA3 ABCA5 ABCA6 ABCA8 ABCA9 ABCB1 ABCC6 ABCC8 ABCC9 ABHD14A ABHD8 ABI3 ABI3BP ABL1 ACACB ACADL ACAP1 ACAP3 ACCS ACKR1 ACOX2 ACSL6 ACSM5 ACSS1 ACSS3 ACVR2A ACVRL1 ADA2 ADAM33 ADAMTS1 ADAMTS10 ADAMTS2 ADAMTS8 ADAMTS9 ADAMTSL1 ADAMTSL2 ADAMTSL3 ADAP2 ADARB2 ADCY4 ADCY5 ADCY9 ADCYAP1 ADCYAP1R1 ADD1 ADGRA2 ADGRB3 ADGRD1 ADGRL2 ADGRL4 ADH1A ADH1B ADH1C ADHFE1 ADORA1 ADPRH ADRA2A AFF1 AGT AGTR1 AHCYL1 AIF1 AKAP6 AKAP7 AKNA AKT3 ALAD ALDH1A1 ALDH1L2 ALDH2 ALKAL2 AMBP AMHR2 AMIGO1 AMIGO3 AMPH AMT AMY2B ANAPC5 ANGEL1 ANGPT1 ANGPTL1 ANK2 ANKAR ANKFY1 ANKH ANKRD12 ANKRD35 ANKRD36B ANKRD44 ANKRD53 ANKRD6 ANKS1B ANKS3 ANO2 ANXA6 AOAH AOC3 AOPEP AOX1 AP2A2 AP3B2 APBB1 APCDD1 APLNR APLP1 APOC1 APOC2 APOD APOE APOH APOLD1 AQP1 AQP7 AQP8 AR ARAP1 ARB2A ARHGAP15 ARHGAP24 ARHGAP25 ARHGAP28 ARHGAP30 ARHGAP31 ARHGAP4 ARHGAP44 ARHGAP9 ARHGEF10L ARHGEF15 ARHGEF17 ARHGEF25 ARHGEF26 ARHGEF3 ARHGEF6 ARIH2 ARL15 ARL2 ARMC5 ARMCX1 ARMCX2 ARMCX4 ARNT ARRB2 ARRDC4 ART3 ART4 ASAH1 ASAP3 ASB8 ASMTL ASPA ASPN ASPNAT ASRGL1 ASTN1 ASXL3 ATG2B ATL1 ATM ATOH8 ATOSA ATP13A4 ATP1A2 ATP1B2 ATP2A3 ATP6V0A1 ATP6V1B2 ATP6V1G2 ATP8A2 ATP8B2 ATP8B4 AUTS2 AVIL AXIN2 AZGP1 AZI2 B3GALT2 BAALC BACE1 BAHD1 BAZ2B BBS1 BBS5 BCHE BCL2 BCL2L2 BDH2 BEX1 BEX4 BHLHE22 BHMT2 BICC1 BIN2 BIVM BKGD BLTP1 BMERB1 BMF BMX BOC BORCS7 BRD1 BTG1 BTG2 BTK C11orf21 C11orf58 C12orf57 C16orf89 C1QA C1QB C1QC C1QTNF1 C1QTNF2 C1QTNF4 C1QTNF7 C1R C1S C1orf162 C1orf198 C1orf21 C1orf54 C3 C3AR1 C3orf18 C5AR1 C6 C6orf89 C7 CA4 CAB39L CABCOCO1 CACNA1D CACNA1H CACNA2D2 CACNB2 CADM1 CADPS CALCOCO1 CALCRL CALN1 CALY CAMK1 CAMK1D CAMKK1 CAMTA2 CAND2 CAPN6 CARD8 CARF CARTPT CASKIN2 CASR CAVIN2 CBFA2T3 CBLN1 CBLN4 CBX7 CCDC102A CCDC198 CCDC28A CCDC3 CCDC69 CCDC8 CCDC80 CCDC92 CCKBR CCL19 CCL2 CCL5 CCM2L CCN2 CCN5 CCPG1 CCR2 CCR5 CD14 CD1C CD1D CD1E CD2 CD200 CD300LF CD302 CD33 CD34 CD36 CD37 CD4 CD48 CD53 CD68 CD74 CD81 CD84 CD8A CD8B CD93 CD96 CD99 CD99L2 CDH19 CDH5 CDIP1 CDKN1C CDO1 CDON CEACAM4 CEBPA CEBPD CEL CELF2 CELF6 CEMP1 CEP112 CEP68 CEP85L CERK CERS4 CES1 CFAP221 CFAP44 CFD CFH CFI CFP CFTR CGNL1 CH25H CHD3 CHD9 CHGA CHGB CHIT1 CHLSN CHN2 CHRD CHRDL1 CHST10 CHST4 CHST9 CIRBP CISH CITED2 CLASP2 CLCN7 CLDN10 CLDN5 CLEC10A CLEC11A CLEC12A CLEC14A CLEC1A CLEC3B CLEC4F CLEC7A CLIC2 CLIC6 CLIP3 CLK4 CLN8 CLPS CLSTN2 CLSTN3 CLU CMKLR1 CMYA5 CNDP2 CNKSR2 CNN3 CNR1 CNRIP1 CNTN4 COL14A1 COL15A1 COL16A1 COL21A1 COL4A3 COL4A4 COLEC11 COMP COQ8A CORO2B COX7A1 CPA1 CPA2 CPA3 CPB1 CPE CPEB1 CPEB4 CPED1 CPQ CPT1C CPVL CPXM2 CRBN CREBL2 CREM CRHBP CRIM1 CRISP3 CRISPLD2 CRMP1 CRTAC1 CRTAP CRTC3 CRY2 CRYAB CRYBA2 CSAD CSDC2 CSF1 CSF1R CSF2RA CSF2RB CSRP1 CST3 CSTF2T CTDNEP1 CTIF CTNND2 CTNS CTRB2 CTRC CTRL CTSF CTSG CTSO CTSS CTTNBP2 CUEDC2 CUZD1 CX3CR1 CXCL12 CXCR4 CXCR6 CXXC1 CYB561A3 CYB5A CYB5D2 CYB5R1 CYB5R3 CYBRD1 CYFIP2 CYGB CYP1B1 CYP27A1 CYP2U1 CYP39A1 CYP4V2 CYP7B1 CYS1 CYSLTR1 CYTH3 CYTH4 CYYR1 DAAM2 DAB2 DACH1 DAGLA DCAF8 DCDC2 DCLK1 DCLK2 DCN DCUN1D3 DCX DDAH2 DDO DDX17 DENND4A DEPP1 DERL3 DHRS12 DIO3 DIP2C DIPK1B DIPK2B DIRAS3 DISP1 DIXDC1 DLC1 DLEC1 DLG2 DMAC1 DMD DMGDH DNAAF9 DOCK10 DOCK2 DOCK4 DOCK8 DOK2 DOK3 DOK5 DOP1A DPEP1 DPEP2 DPP6 DPT DPYSL2 DRC11 DRC3 DSCAML1 DSEL DTNA DTWD1 DTX1 DTX3 DUSP1 DUSP19 DUSP22 DUSP26 DYM DZIP1 EBF1 EBF4 ECHDC2 ECHDC3 ECI2 ECM2 ECRG4 ECSCR EDN3 EDNRB EEF2 EFCAB6 EFCC1 EFEMP1 EFEMP2 EFHD1 EFR3B EGFL7 EGR1 EGR2 EID1 EIF1B EIF3L EIF4B EIF4E3 EIF4EBP2 ELAC1 ELANE ELL2 ELMO1 ELMOD3 ELN ELOVL2 EMCN EMID1 EML1 ENAM ENG ENPP2 ENTPD1 EPAS1 EPB41L2 EPB41L4A EPC1 EPCIP EPHA3 EPHX1 EPM2A ERG ERICH5 ERO1B ERP27 ESRRG EVA1C EVC EVC2 EVI2B EVL EXOC3L2 EZH1 F10 F11 F2R F2RL2 F2RL3 F8 FAM107A FAM110B FAM110D FAM120B FAM135B FAM13B FAM13C FAM149A FAM162B FAM171A1 FAM174B FAM20C FAM219B FAM229B FAM43B FAM78A FAM8A1 FAN1 FARP1 FAT4 FAXDC2 FBLN1 FBLN2 FBLN5 FBXL5 FBXO10 FBXO21 FBXO9 FBXW4 FBXW7 FCER1A FCER1G FCGRT FCN1 FCN3 FES FGD3 FGF10 FGF12 FGF13 FGF14 FGF18 FGF9 FGFR1 FGFR3 FGFR4 FGGY FGL1 FGL2 FGR FHIP2B FHIT FHL1 FHL5 FIGN FILIP1 FILIP1L FKBP5 FKRP FLCN FLI1 FLRT2 FLT3 FMN2 FMNL3 FMO1 FMO2 FNDC3A FOLR1 FOLR2 FOSB FOXF1 FOXN3 FOXO1 FOXO3 FOXP2 FREM1 FRMD4A FRY FRZB FSTL3 FUNDC2 FXR2 FXYD1 FXYD2 FXYD6 FYCO1 FZD1 FZD4 FZD8 G6PC2 GAB1 GAB2 GAB3 GABARAP GABARAPL1 GABRB3 GAD2 GADD45B GADD45G GALNT11 GALNT16 GAMT GAP43 GAPT GARNL3 GARRE1 GAS2 GAS6 GAS7 GASK1A GATA2 GATA6 GATM GBGT1 GC GCG GEM GFPT2 GFRA1 GGA2 GGT1 GGT5 GGTA1 GHR GHRH GHRL GIMAP1 GIMAP4 GIMAP5 GIMAP6 GIMAP7 GIMAP8 GIT2 GJA5 GLI1 GLIPR2 GLIS3 GLP2R GLRB GLS GLUL GM2A GNG11 GNG2 GNG7 GNMT GNPTG GOLGA8A GP2 GPBAR1 GPC3 GPM6A GPNMB GPR146 GPR155 GPR162 GPR171 GPR183 GPR34 GPR65 GPR85 GPRASP1 GPRASP2 GPRC5B GPRIN3 GPX3 GRAP2 GRB10 GRID1 GRIK3 GRIK5 GRK3 GRK4 GSTA1 GSTA2 GSTA4 GSTM4 GSTM5 GTPBP6 GUCY1A1 GUCY1B1 GYPC GZMK H6PD HAAO HAMP HAND2 HBB HCFC2 HCK HCLS1 HCN1 HCST HDAC5 HDC HDHD2 HEBP1 HECTD2 HEG1 HERC1 HERPUD1 HEXB HEYL HGF HGSNAT HHAT HHEX HIC1 HLA-DMA HLA-DMB HLA-DOA HLA-DPA1 HLA-DPB1 HLA-DRA HLF HMCN1 HNF1B HOMER2 HPGDS HS3ST2 HS6ST1 HSD11B1L HSD17B14 HSPA12A HSPA12B HSPB6 HSPB8 HYAL2 IAPP ICA1L ID2 ID4 IFFO1 IFNAR1 IGF1 IGFBP4 IGFBP7 IGFN1 IGIP IGSF10 IGSF6 IKZF1 IKZF5 IL10RA IL11RA IL16 IL17D IL17RA IL17RD IL1R1 IL33 IL34 IL6R IL6ST INA INMT INPP5B INPP5K INSR INSYN1 IPCEF1 IQCK IQCN IQGAP2 ISCU ISL1 ISLR ITGA7 ITGAD ITGAL ITGAX ITGB2 ITGBL1 ITIH3 ITIH4 ITIH5 ITM2A ITM2B ITM2C ITPR1 ITPR2 ITSN1 JADE1 JAM2 JAM3 JAML JAZF1 JCAD JCHAIN JDP2 JPH4 JUN KANK1 KANK2 KANK3 KAT2B KAT6B KBTBD3 KCNA5 KCNAB1 KCNAB2 KCNB2 KCNC1 KCNE4 KCNH6 KCNIP1 KCNJ15 KCNJ16 KCNJ5 KCNJ6 KCNJ8 KCNK17 KCNK2 KCNK3 KCNMA1 KCNT2 KCTD12 KCTD16 KDM8 KDR KIAA1755 KIDINS220 KIF12 KIF17 KIF26A KIF5C KIFC3 KIRREL3 KIT KL KLF13 KLF15 KLF8 KLF9 KLHDC1 KLHDC2 KLHDC8B KLHL13 KLHL6 KLHL9 KLKB1 KLRB1 KLRG1 KRABD3 KRABD5 KRT222 KSR1 L3MBTL4 LAIR1 LAMA2 LAMB1 LAMB2 LAPTM4A LAPTM5 LAT2 LCAT LCN6 LCP2 LDB2 LDLRAD4 LEFTY1 LEPR LEPROTL1 LGALS2 LGMN LHFPL6 LIFR LILRA1 LILRA2 LILRA4 LILRB2 LILRB3 LIMCH1 LIMS2 LIPA LITAF LIX1L LMBRD1 LMO2 LMO3 LONRF1 LONRF2 LPL LRCH2 LRFN5 LRIG1 LRMDA LRP1 LRRC25 LRRC27 LRRC32 LRRC36 LRRC43 LRRC49 LRRC75B LRRK2 LRRN2 LRRN3 LRRTM2 LSAMP LSP1 LST1 LTBP2 LTBP3 LTBP4 LTC4S LUM LXN LY86 LY96 LYPD1 LYRM9 LYZ LZTR1 LZTS1 MAB21L1 MADCAM1 MAFB MAGED2 MAGEH1 MAGI2 MAML3 MAMLD1 MAN1A1 MAN1C1 MAN2A2 MAN2B1 MAN2C1 MAP1A MAP1B MAP1LC3C MAP2 MAP2K4 MAP3K12 MAP3K3 MAP6 MAP9 MAPK10 MAPK8IP1 MAPKAPK2 MAPRE2 MAT2A MATK MATN2 MATN3 MAU2 MBD1 MBOAT4 MCF2L MCF2L2 ME3 MECP2 MEF2C MEGF8 MEIS1 MEIS2 MEIS3 MEOX1 MERTK METRN MFAP4 MFNG MFSD1 MGAT1 MGAT4A MGP MICAL1 MICU3 MID2 MINDY1 MKNK1 MLXIPL MLYCD MMP19 MMRN1 MOAP1 MOB3C MOCS1 MOCS2 MOXD1 MPC1 MPDZ MPEG1 MPP1 MRAS MRPL54 MRTFB MS4A2 MS4A4A MS4A6A MS4A7 MSR1 MSRB3 MSS51 MT1M MTCH1 MTERF2 MTERF4 MTFR1L MTR MTURN MTUS1 MUC6 MUSTN1 MVB12B MXD4 MXRA7 MXRA8 MYADM MYCBP2 MYCT1 MYEF2 MYH10 MYLIP MYO1C MYO1F MYOM1 MYOZ3 MYRIP MZF1 N4BP2L1 N4BP2L2 NAALAD2 NAGLU NALCN NALF1 NANOS1 NAP1L1 NAP1L2 NAP1L3 NAP1L5 NATD1 NAV3 NBEA NCALD NCAM1 NCKAP1L NCKAP5L NCOA1 NDFIP1 NDN NDRG2 NDST2 NEFH NEGR1 NEIL1 NEK9 NENF NES NEURL1 NEUROD1 NFAM1 NFATC1 NFIA NFIB NFIX NGFR NIBAN1 NIPSNAP3B NISCH NKTR NKX2-2 NKX2-3 NLGN1 NLGN2 NLGN3 NLRC3 NLRP1 NLRP3 NME5 NMUR1 NNMT NOP53 NOSTRIN NOTCH2 NPR1 NPTX2 NPTXR NPY1R NR0B1 NR1H4 NR2F1 NR2F2 NR3C1 NR3C2 NR5A2 NRIP2 NRK NRP1 NRTN NRXN1 NRXN2 NSG2 NTN4 NTNG2 NTRK2 NUCB1 NUPR1 NXF1 NXN NXPH3 OAF OBSL1 OGFOD2 OGN OLFM1 OLFM2 OLFML2B OLFML3 OLR1 OMD ONECUT1 OS9 OSR1 OSR2 OSTM1 OTOA P2RX1 P2RX7 P2RY12 P2RY14 P2RY8 P3H3 P4HTM PACSIN1 PAFAH1B1 PAH PAK3 PALD1 PALM PALMD PAM PAMR1 PAPLN PARD3B PARD6A PARVG PBLD PBX1 PBX3 PBXIP1 PCDH17 PCDH9 PCDHB4 PCDHB5 PCDHB7 PCF11 PCM1 PCP4 PCSK1 PCSK1N PCSK2 PDCD4 PDE1A PDE1B PDE3A PDE4DIP PDE5A PDE7A PDE7B PDE8A PDE8B PDGFD PDGFRA PDIA2 PDK4 PDX1 PDZD4 PDZK1 PEA15 PEBP1 PECAM1 PEG3 PELI2 PELI3 PER1 PFDN5 PGBD5 PGM5 PGPEP1 PGR PHC1 PHF1 PHF10 PHLDB1 PHYHIPL PI16 PI4KB PID1 PIGR PIK3AP1 PIK3IP1 PIK3R1 PIK3R5 PIK3R6 PILRA PILRB PIP4P2 PITPNA PJA2 PKD1 PKD2 PKDCC PKHD1 PKIG PKNOX2 PLA1A PLA2G1B PLA2G4C PLAC9 PLAGL1 PLCL1 PLCXD3 PLD1 PLD3 PLD4 PLEK PLEKHA4 PLEKHH3 PLEKHM2 PLEKHO2 PLP1 PLPP1 PLPP3 PLPPR4 PLSCR4 PLTP PLVAP PLXDC1 PLXDC2 PMP22 PNISR PNLDC1 PNLIP PNLIPRP1 PNLIPRP2 PNMA8A PNPLA7 PNRC1 PODN POLI POMC POMGNT2 POMT1 POU6F1 POU6F2 PPM1M PPP1R12B PPP1R14A PPP1R1A PPP3CB PPP3CC PPP6R2 PPT1 PPY PRAM1 PRCP PRDM5 PRELP PREX1 PREX2 PRG4 PRICKLE1 PRICKLE2 PRKACA PRKACB PRKAG2 PRKAR2B PRKCH PRKD3 PRKN PRMT2 PRNP PROS1 PRPF8 PRPH PRPH2 PRRT2 PRSS1 PRUNE2 PSAP PSEN2 PSTPIP1 PTCH1 PTCH2 PTEN PTF1A PTGDS PTGER3 PTGER4 PTGFR PTGIR PTH1R PTN PTP4A3 PTPN21 PTPRB PTPRC PTPRD PTPRG PTPRM PTPRN2 PTPRS PURA PWWP3B PXDC1 PXK R3HCC1 RAB11FIP2 RAB11FIP3 RAB3C RAB3IL1 RAB7B RAB9B RABEP1 RADIL RAI2 RALGDS RALYL RAMP1 RAMP2 RAMP3 RAPGEF1 RAPGEF4 RAPGEF5 RARRES2 RARS2 RASAL3 RASD1 RASGRP2 RASGRP4 RASIP1 RASL10A RASL11B RASL12 RASSF2 RASSF4 RASSF8 RBM5 RBMS3 RBP1 RBP4 RBP7 RBPMS RCAN2 RCBTB2 RCSD1 RECK REEP1 REEP2 REG1A REG3A RELN REM1 RERE RERG RETREG1 REV3L RFTN1 RFTN2 RGL1 RGN RGS1 RGS11 RGS18 RGS22 RGS5 RGS7BP RHEX RHOBTB3 RHOJ RHOU RIC3 RIC8B RIMS2 RIN3 RMDN2 RNASEH2C RNF11 RNF112 RNF130 RNF146 RNF167 RNF180 RNF38 ROBO4 RORA RORC RPH3AL RPS6KA2 RRAGB RRAGD RSAD1 RSPO1 RTL5 RTN1 RTN4RL1 RUFY3 RUNDC3B RUNX1T1 RUSC2 RWDD1 RWDD2A RYR2 S100B S1PR1 SALL2 SAMD11 SAMD3 SARAF SARM1 SASH1 SASH3 SAT2 SATB1 SBSPON SCAMP5 SCARA3 SCARA5 SCD5 SCG2 SCG3 SCG5 SCGB3A1 SCGN SCMH1 SCML4 SCN11A SCN2B SCN3A SCN4B SCN7A SCN9A SCPEP1 SCRG1 SCTR SCUBE2 SDC2 SDK1 SDR39U1 SEC22C SEC62 SEC63 SEL1L SELENOM SELENON SELENOP SELP SELPLG SEMA3G SEMA6A SEMA6B SEMA6D SEPTIN4 SERAC1 SERINC1 SERP2 SERPINA3 SERPINA4 SERPINA5 SERPINA6 SERPINF1 SERPING1 SERPINI2 SERTM1 SESN1 SETBP1 SETD1B SETDB2 SETMAR SEZ6L SF1 SFRP1 SFRP2 SFRP4 SFRP5 SGCE SGK1 SGK3 SGPP1 SGSH SGSM1 SGSM2 SH2B3 SH2D3C SH3BGRL SH3D19 SH3RF3 SHANK3 SHC2 SHE SHISA4 SIDT2 SIGLEC8 SIGLEC9 SIK3 SIL1 SIRPA SLA SLAMF7 SLC13A3 SLC16A12 SLC16A2 SLC16A7 SLC17A4 SLC18B1 SLC19A2 SLC19A3 SLC1A2 SLC22A17 SLC25A27 SLC25A30 SLC25A34 SLC26A11 SLC29A4 SLC2A2 SLC30A2 SLC30A8 SLC35E2B SLC38A10 SLC38A11 SLC39A5 SLC3A1 SLC40A1 SLC43A1 SLC43A2 SLC46A3 SLC47A1 SLC4A4 SLC5A9 SLC66A2 SLC66A3 SLC7A14 SLC7A2 SLC7A3 SLC7A8 SLC8A1 SLC8A2 SLC9A9 SLCO2A1 SLCO2B1 SLCO4C1 SLF2 SLIT2 SLIT3 SLITRK3 SLITRK5 SMAD4 SMAD7 SMAD9 SMAP2 SMARCA2 SMARCD3 SMDT1 SMG6 SMO SMOC2 SMPD1 SMYD4 SNAP25 SNAP91 SNED1 SNRK SNRPN SNTG2 SNX3 SNX9 SOAT1 SOBP SOCS2 SOD3 SORBS2 SORBS3 SORCS1 SORT1 SOX10 SOX17 SOX5 SOX6 SPAG7 SPARCL1 SPART SPATA18 SPATA6 SPECC1L SPEF2 SPEG SPI1 SPINK1 SPN SPRY1 SPRYD3 SPSB1 SPSB3 SPTB SPTBN4 SPX SRPX SRR SSBP2 SSBP4 SSPN SST SSTR2 ST6GAL1 ST6GALNAC6 ST8SIA3 ST8SIA4 STAB1 STARD13 STARD8 STAT3 STAT4 STAT5B STEAP4 STK32B STK33 STMN2 STX11 STX12 STX7 STX8 STXBP4 STXBP5 STXBP6 SULT1C4 SUSD6 SV2B SVEP1 SWAP70 SYCN SYNE1 SYNGR1 SYNJ1 SYNPO SYNPO2 SYP SYPL2 SYT4 SYT6 TACC1 TAFA5 TAL1 TAMALIN TASL TBC1D24 TBC1D2B TBC1D4 TBC1D9 TBCEL TBX2 TBXAS1 TCEA2 TCEA3 TCEAL1 TCEAL2 TCEAL3 TCEAL4 TCEAL5 TCEAL7 TCF21 TCF25 TCF4 TCIM TCN2 TCTA TCTN1 TDRD9 TDRP TEAD2 TEK TEKT3 TENM2 TENT5C TERF2IP TEX11 TEX2 TFPI2 TGFB3 TGFBR3 THBS3 THBS4 THEMIS THSD4 THSD7A THSD7B THTPA TIE1 TIMP1 TINF2 TLE2 TLE4 TLE5 TLL1 TLR1 TLR5 TLR7 TM4SF18 TM4SF4 TM6SF1 TMED6 TMEM100 TMEM109 TMEM115 TMEM119 TMEM130 TMEM131L TMEM132C TMEM132E TMEM170B TMEM176B TMEM178A TMEM204 TMEM220 TMEM248 TMEM255A TMEM266 TMEM37 TMEM88 TMEM8B TMEM98 TMOD1 TMT1A TNFSF12 TNFSF14 TNRC6A TNRC6C TNS1 TNS2 TOR1AIP1 TP53INP1 TP53INP2 TPCN1 TPGS1 TPP1 TPSAB1 TRAF1 TRAK2 TREM2 TRIM3 TRIM50 TRIM63 TRMT9B TRO TRPC1 TRPC4 TRPV6 TSC2 TSC22D3 TSHZ1 TSHZ2 TSPAN11 TSPAN12 TSPAN33 TSPAN4 TSPAN7 TSPOAP1 TSPYL1 TSPYL2 TSPYL4 TTC28 TTC3 TTC7B TTLL3 TTR TTYH1 TTYH2 TUB TUBA1A TUSC1 TUSC3 TUT4 TXNDC15 TYROBP U2AF1L4 UBE2B UBE2D4 UBL3 UBTF UBXN6 UCHL1 UGT2A3 UGT2B15 ULK2 ULK3 UNC5CL USHBP1 USP11 USP20 USP30 UTRN VAMP2 VASH1 VASN VAT1 VAT1L VAV3 VCAM1 VEGFB VENTX VGLL3 VIP VIPR2 VKORC1 VLDLR VNN2 VPS13C VPS39 VSIG4 VTN VWA5A VWF WAS WASF3 WBP1L WDFY3 WDFY4 WDR25 WDR37 WDR6 WDR7 WDR81 WDR91 WLS WNT2B WNT4 WWOX XBP1 XKR6 XPC YPEL2 YPEL5 ZAP70 ZBED3 ZBTB10 ZBTB16 ZBTB20 ZBTB4 ZBTB40 ZBTB46 ZBTB47 ZCCHC24 ZDHHC1 ZDHHC14 ZDHHC15 ZDHHC17 ZEB1 ZEB2 ZFHX3 ZFP2 ZFP28 ZFP36L2 ZFP37 ZFTA ZHX3 ZMAT1 ZMYND11 ZNF10 ZNF106 ZNF135 ZNF154 ZNF189 ZNF208 ZNF25 ZNF275 ZNF280D ZNF287 ZNF331 ZNF33A ZNF358 ZNF415 ZNF418 ZNF423 ZNF436 ZNF441 ZNF449 ZNF454 ZNF471 ZNF483 ZNF486 ZNF493 ZNF502 ZNF503 ZNF510 ZNF516 ZNF521 ZNF540 ZNF549 ZNF559 ZNF577 ZNF580 ZNF582 ZNF583 ZNF596 ZNF615 ZNF626 ZNF641 ZNF649 ZNF660 ZNF667 ZNF671 ZNF676 ZNF682 ZNF704 ZNF708 ZNF711 ZNF76 ZNF777 ZNF821 ZNF83 ZNF835 ZNF853 ZNF862 ZSCAN18 ZSCAN26 ZSWIM6
Column: jciinsight-10-174264-s248.xlsx-Table_S5-Unnamed_13

Genes (585): ABAT ABCA3 ABCA5 ABCA8 ABHD8 ABI3 ACACB ACADL ACOX2 ACSS1 ADAMTS10 ADAMTSL3 ADARB2 ADCY5 ADCY9 ADCYAP1R1 ADHFE1 ADORA1 AFF1 AHCYL1 AKAP7 ALAD ALDH1A1 ALDH1L2 ALKAL2 AMBP AMHR2 AMIGO1 ANAPC5 ANGEL1 ANGPTL1 ANKRD53 AOX1 APBB1 APLP1 APOH APOLD1 AQP8 ARHGAP24 ARHGEF15 ARHGEF3 ARMC5 ART3 ASB8 ASPA ASPNAT ATG2B ATOH8 ATP1A2 ATP1B2 ATP2A3 AZGP1 BACE1 BAHD1 BCL2 BEX1 BEX4 BKGD BTG1 BTG2 C16orf89 C3orf18 C6 C6orf89 C7 CA4 CACNA2D2 CACNB2 CADPS CAMK1D CAMKK1 CAND2 CASKIN2 CAVIN2 CBFA2T3 CBX7 CCDC28A CCDC69 CCKBR CD36 CDO1 CEBPA CEL CEP68 CERK CFD CFTR CHGA CHN2 CHRD CHST9 CIRBP CISH CITED2 CLDN5 CLN8 CLU CNKSR2 COL4A3 COLEC11 CPA2 CPEB4 CRBN CRY2 CSDC2 CSF1 CTNND2 CTNS CTRC CTRL CTSF CTSG CTTNBP2 CXCL12 CXXC1 CYB5A CYB5D2 CYP39A1 CYP4V2 CYP7B1 CYYR1 DCDC2 DHRS12 DIPK1B DIRAS3 DLG2 DPEP1 DPP6 DPT DSCAML1 DTNA DTWD1 DUSP22 DUSP26 DYM DZIP1 EBF4 ECHDC2 ECHDC3 ECRG4 EDNRB EGFL7 EIF3L EIF4B EIF4E3 EIF4EBP2 ELAC1 ELL2 ELOVL2 EMCN EMID1 EPAS1 EPCIP EPHX1 EPM2A ERP27 ESRRG EXOC3L2 F10 F11 F8 FAM107A FAM135B FAM149A FAM162B FAM171A1 FAM174B FBLN5 FBXO21 FBXO9 FBXW4 FCN3 FGF10 FGF12 FGFR1 FGL1 FHIT FIGN FLT3 FNDC3A FOXN3 FOXO3 FOXP2 FREM1 FUNDC2 FXYD1 FZD4 G6PC2 GABARAP GABARAPL1 GAD2 GADD45G GALNT11 GAMT GAS2 GATA2 GATM GC GFRA1 GGA2 GHR GHRL GLIS3 GLRB GNG7 GNMT GNPTG GP2 GPC3 GPM6A GPR155 GPR162 GRB10 GRIK5 GSTA1 GSTA4 GYPC HAAO HBB HCN1 HDHD2 HEBP1 HERPUD1 HEYL HHEX HLF HOMER2 HS6ST1 HSD11B1L HSPB8 IAPP ID4 IGFN1 IL11RA IL34 IL6ST INA INSR INSYN1 IQCN IQGAP2 ITIH4 ITIH5 JUN KANK1 KANK3 KAT2B KCNAB1 KCNH6 KCNJ16 KCNJ5 KCNJ8 KCNK17 KCNK3 KCTD16 KIF12 KIF26A KIF5C KIFC3 KL KLF13 KLF15 KLF9 KLHDC2 KLHL13 KLKB1 KRABD3 KSR1 LCN6 LGALS2 LIFR LMBRD1 LMO3 LONRF2 LRIG1 LRMDA LRRC36 LRRN3 MADCAM1 MAML3 MAN1A1 MAN2A2 MAP2 MAPK8IP1 MBD1 MCF2L MEIS1 METRN MGAT4A MID2 MINDY1 MKNK1 MLXIPL MLYCD MMRN1 MOAP1 MOCS1 MOCS2 MPP1 MT1M MTUS1 MYCT1 MYEF2 MYLIP MYOM1 MYRIP N4BP2L1 NAGLU NANOS1 NAP1L2 NAP1L5 NCOA1 NDFIP1 NDRG2 NENF NFIA NFIB NGFR NIBAN1 NOP53 NOSTRIN NPR1 NPTX2 NR3C2 NR5A2 NSG2 NTRK2 NUPR1 NXF1 NXPH3 OAF OGFOD2 OGN OLFM1 OLFM2 ONECUT1 OS9 P2RX1 PACSIN1 PAK3 PALMD PARD6A PBLD PBX1 PBX3 PCDH17 PCDH9 PCDHB5 PCM1 PCSK1 PDCD4 PDE8A PDE8B PDGFD PDIA2 PDK4 PDX1 PEBP1 PELI2 PGBD5 PGPEP1 PHF10 PHYHIPL PI16 PID1 PKHD1 PKNOX2 PLA2G1B PLCXD3 PLEKHH3 PLTP PLVAP PNLIPRP1 PNLIPRP2 PNPLA7 PNRC1 POMC POMT1 POU6F1 POU6F2 PPP1R1A PRKAR2B PRKN PSEN2 PTGER4 PTH1R PTP4A3 PTPRN2 PTPRS PURA PWWP3B R3HCC1 RAB11FIP3 RABEP1 RADIL RALYL RAMP1 RAMP2 RAMP3 RARRES2 RASD1 RASIP1 RBM5 RBP1 RCAN2 REEP1 REEP2 REG1A RETREG1 REV3L RGN RGS11 RHOBTB3 RIC3 RNASEH2C RNF130 RNF167 RNF38 ROBO4 RORA RORC RPH3AL RSAD1 RTN4RL1 RUNDC3B RWDD1 RWDD2A RYR2 SALL2 SARM1 SAT2 SATB1 SCAMP5 SCARA5 SCD5 SCG3 SCG5 SCGB3A1 SCGN SCMH1 SCN2B SCN4B SCN9A SCTR SDK1 SDR39U1 SEC22C SEC63 SEL1L SELENOP SEMA3G SEMA6A SEMA6D SERPINA5 SERPINA6 SERPINI2 SETBP1 SETD1B SETMAR SF1 SFRP1 SFRP5 SGCE SGK1 SGSH SGSM1 SGSM2 SHC2 SIDT2 SIL1 SLC13A3 SLC16A7 SLC17A4 SLC1A2 SLC22A17 SLC25A34 SLC29A4 SLC2A2 SLC30A2 SLC30A8 SLC38A10 SLC39A5 SLC3A1 SLC43A1 SLC4A4 SLC5A9 SLC66A2 SLC7A2 SLC7A8 SLC8A2 SLIT3 SNRK SNTG2 SNX3 SOCS2 SORBS2 SORBS3 SPRYD3 SPSB3 SPTB SPTBN4 SRPX SSBP2 SST ST6GALNAC6 STARD13 STEAP4 STK33 STX8 STXBP6 SV2B SYCN SYNE1 SYNGR1 SYP SYT4 SYT6 TBC1D24 TCEA3 TCEAL2 TENT5C TEX2 TFPI2 TGFBR3 TLE2 TLL1 TMED6 TMEM131L TMEM132C TMEM220 TMEM88 TMOD1 TMT1A TNRC6A TP53INP1 TPCN1 TRIM50 TRPV6 TSPAN33 TSPAN7 TSPYL1 TSPYL2 TTC28 TTC7B TTYH1 TUSC3 TXNDC15 UBE2B UBE2D4 UBL3 USHBP1 USP30 UTRN VAMP2 VAV3 VIPR2 VKORC1 VLDLR WASF3 WDR25 WDR37 WDR6 WWOX XBP1 ZBED3 ZBTB16 ZBTB40 ZFP28 ZHX3 ZMYND11 ZNF10 ZNF189 ZNF275 ZNF33A ZNF358 ZNF415 ZNF483 ZNF503 ZNF510 ZNF580 ZNF704 ZNF76 ZNF835 ZNF862 ZSCAN18
Column: jciinsight-10-174264-s248.xlsx-Table_S5-Unnamed_14

Paper: PMC11949049 (part 6 of 12)
